Paper: PMC13627119
Source: Rummagene, which extracts columns of genes from supplementary tables. Genes are given as human symbols even where the study used another organism, and not in the table's order.

Column: mmc2.xlsx-Table_S2-Unnamed_2
Genes (930): AARS2 ABAT ABCB1 ABCC4 ABCG1 ABHD10 ABHD11 ABHD6 ABI2 ACAD11 ACAD8 ACADM ACADS ACADSB ACAT2 ACO2 ACOT2 ACOT4 ACOT6 ACP6 ACSF2 ACSF3 ACSL1 ACSM3 ACSS1 ACSS2 ACTN2 ACTN4 ACVR1B ADA2 ADAM19 ADAM9 ADCK5 ADCY3 AEBP1 AFDN AFF3 AFG1L AGAP3 AGFG1 AGL AGRN AHCYL1 AHR AIFM2 AIM2 AKNA ALDH4A1 ALDH5A1 ALDH6A1 ALDH7A1 ALDH9A1 ALDOA ALKBH7 ANKRD13A ANKRD46 ANKZF1 ANXA1 ANXA2 AP3D1 AP3S2 AP5S1 AP5Z1 APOB APOBEC3B APOBEC3F APOBEC3G APOBEC3H APOD AQP3 ARHGAP15 ARHGAP25 ARID3B ARID5A ARID5B ARL3 ARMCX3 ARPP19 ASL ASPHD2 ATAT1 ATF3 ATF6B ATL1 ATM ATP13A2 ATP1B1 ATP5MC1 ATP6V0A1 ATP8A1 ATPAF2 AUH BASP1 BATF BBC3 BBS4 BCAT1 BCAT2 BCKDHA BCKDHB BCL2 BCL9L BDH1 BEND5 BHLHE40 BIRC3 BLMH BLOC1S4 BMAL1 BMPR2 BPHL BSPRY BTBD2 BZW1 C19orf38 C1orf21 C3orf38 C5orf22 C6orf136 C8orf82 CA2 CA5B CACYBP CALHM2 CAMK1D CAMK2A CARNMT1 CASK CASP1 CASP12 CASP2 CASP4 CBR3 CBR4 CBS CBX6 CCDC43 CCL20 CCL5 CCNB1 CCR7 CD101 CD109 CD1B CD1C CD2 CD27 CD274 CD37 CD5 CD7 CD79B CD80 CD82 CD9 CD96 CEP68 CGREF1 CHAC2 CHCHD1 CHCHD7 CHD1L CHD9 CHPT1 CHST12 CHST2 CINP CKS2 CLCN6 CLDN1 CLEC2D CLPP CLSTN1 CLSTN3 CLYBL CMIP CMTM3 COL6A1 COL6A2 COPS7A COQ6 COQ8A CPD CPM CPOX CPPED1 CPT1A CRACD CRAT CREM CRTC3 CSDE1 CST3 CTDSPL CTNNA1 CTNNB1 CTNND1 CTNS CTSB CTSL CTSS CXCR3 CXCR4 CYB5R2 CYCS CYP1B1 CYP4V2 CYP51A1 CYSLTR1 CYSTM1 DAPK1 DAPK3 DAPP1 DARS2 DAXX DBF4 DBP DBT DCLRE1B DCUN1D3 DCXR DDHD2 DDX28 DECR1 DEFA1B DENND1C DGKA DGLUCY DGUOK DHCR24 DHCR7 DHTKD1 DHX57 DLG1 DLGAP4 DMAC2L DMD DNAJB5 DNAJC1 DNAJC12 DNLZ DOCK7 DOK1 DPEP2 DPF3 DPP4 DSG2 DUSP12 DUSP3 DUSP4 DYNLT2B DZIP3 EARS2 EBP ECH1 ECHDC2 ECHS1 ECI1 EDF1 EDRF1 EEIG1 EEIG2 EFHD2 EGLN1 EHBP1L1 EIF2A EML2 EMP3 ENDOD1 ENO2 EPB41L2 EPDR1 EPHA1 EPHX4 EPN2 ERG28 ERI1 ERN1 ESCO2 ESRRA ETF1 ETHE1 EVL FAAH2 FABP5 FADS1 FADS2 FAH FAHD1 FAM107B FAM111B FAM171A1 FAM185A FAM234A FAM241A FANCB FAR2 FARS2 FBH1 FBXO30 FCMR FDFT1 FDPS FDX1 FDXR FGD3 FGFBP2 FH FHIP2B FHIT FHL3 FHOD1 FKBP3 FKBP4 FLCN FLNB FLYWCH1 FMC1 FMO4 FN1 FNIP1 FOSL2 FOXN2 FOXP3 FSD1 FTH1 FTL FUCA2 FURIN FXN G2E3 GAA GALM GALNT2 GBE1 GBP4 GBP5 GCAT GCDH GCNT1 GEM GFM2 GGH GIMAP2 GK GK2 GLA GLB1 GLS GLUD1 GNAS GNPNAT1 GOLIM4 GPA33 GPI GPN3 GPR155 GPR183 GPRIN1 GRPEL2 GSTK1 GSTO1 GSTP1 GSTZ1 GTF2I GTF2IRD1 GTPBP3 GTPBP6 GYS1 GZMB GZMM H1-0 H1-10 HACD4 HADH HARS2 HASPIN HAVCR2 HBB HBG1 HDGFL3 HDHD3 HDHD5 HECTD1 HEMK1 HERC5 HGSNAT HIBADH HIC1 HIF1A HINT2 HIVEP3 HLA-F HMBS HMGCL HMGCR HMGCS1 HMGN4 HP HP1BP3 HPSE HPX HSCB HSD11B1 HSD17B10 HSD17B7 HSD17B8 HVCN1 HYPK IARS2 IBA57 ICOS ICOSLG IDH2 IDH3G IDI1 IGF1R IGF2BP3 IGFBP2 IGSF3 IKZF2 IKZF3 IKZF4 IL12RB2 IL16 IL21R IL2RA IL4R IL6ST INPP4B INPP5F IRAG2 ISCA2 ISG20 ISOC2 ISYNA1 ITGA1 ITGA2 ITGA4 ITGA5 ITGA6 ITGB7 ITK ITM2A ITM2B IVD IVNS1ABP JAK3 JAKMIP3 JPH1 JPT1 JUN KBTBD8 KCNA3 KCNK5 KDM5B KHDRBS3 KIF18B KIFBP KLF9 L2HGDH LAG3 LAPTM5 LARS2 LAX1 LDB1 LDHA LDLR LDLRAP1 LEF1 LFNG LGALS1 LGALS3BP LGALS8 LIMD2 LIME1 LIMK1 LIMS1 LIPA LIPE LMNA LPAR2 LPCAT2 LRFN4 LRR1 LRRC32 LRRN3 LSS LTA LTN1 LUZP1 LY75 LY9 LYN LYRM4 LYRM7 MACROD1 MAN1A1 MAN2C1 MAP3K2 MAP7 MAP7D3 MAP9 MAPK6 MARS2 MAST4 MCCC1 MCCC2 MCEE MCRIP2 MDFIC ME3 MECP2 MELTF METAP2 METTL5 MFGE8 MGME1 MGST3 MLLT11 MMAA MMAB MMADHC MMUT MPPE1 MPV17 MROH1 MRPS12 MRPS2 MRPS21 MRPS23 MRPS24 MSRB2 MT-CO1 MTERF4 MTG1 MTG2 MTHFR MTRF1L MTRFR MTSS1 MVD MVK MX2 MYADM MYO1B MYO1C MYO1D MYO1E MYO1F MYOF MZB1 NAA10 NAA15 NAA20 NAA25 NAA50 NACA NADK2 NCOA4 NCR3 NDFIP1 NDFIP2 NDRG1 NDUFAF5 NEFH NEK7 NELL2 NEU3 NFAT5 NGRN NINJ2 NIPSNAP1 NIPSNAP3A NLRC5 NME4 NPHP4 NPIPB5 NPTX1 NQO1 NR1H2 NR4A1 NR4A3 NRIP1 NRP2 NRROS NT5DC1 NTRK1 NUB1 NUBPL NUCB1 NUCKS1 NUDT6 NUDT8 OGDH OSBPL10 OSBPL1A OSBPL3 OSBPL5 OSM OXNAD1 P2RX7 P2RY11 P2RY8 P4HA1 P4HA2 PACSIN3 PAK1 PALM2AKAP2 PAM PAQR7 PARD3 PARS2 PARVB PAXX PC PCBD2 PCCA PCCB PCK2 PCLAF PCYT2 PDCD1 PDCD5 PDCL PDE6B PDHA1 PDHB PDHX PDIA6 PDK2 PDLIM5 PDLIM7 PDP1 PDP2 PDRG1 PDSS2 PDZD11 PECAM1 PFKFB3 PGAM1 PGM2L1 PGM3 PHEX PHF11 PHLDB3 PHYH PIF1 PIK3C2A PIMREG PKP2 PKP4 PLEKHA7 PLEKHN1 PLGRKT PLIN2 PLOD2 PLOD3 PLS3 PLXNC1 PODXL POLQ POLR3G PON2 PPA2 PPP1R14B PPP1R16B PPP1R2 PPP1R3D PRCP PRDX5 PRELID3B PROCR PRPS2 PRPSAP1 PRPSAP2 PRRT3 PRSS21 PRXL2B PSMB5 PSMB6 PSMB7 PSMG3 PTGER4 PTGFRN PTK2 PTMA PTPN14 PTPN22 PXK PYCR1 PYGB PYHIN1 QNG1 QSOX1 RAB19 RAB23 RAB25 RAB32 RAB34 RAB37 RAB3A RAB43 RAD9A RANBP6 RANGRF RARS2 RASGRP2 RBIS RBM18 RBM38 RBPJ RCSD1 RDH10 REEP2 RELCH REXO5 RGPD6 RGS10 RGS3 RIPK3 RIPOR2 RMDN1 RNASET2 RNF10 RNF168 RPLP2 RPS28 RPS6KA5 RPUSD4 RTN2 RUNX1 S100A10 S1PR4 SACK1F SACK1G SAMD9 SAMHD1 SAP30L SARS2 SATB1 SC5D SCARF1 SCD5 SCRIB SDC4 SDHAF2 SDR39U1 SEC14L2 SELL SELPLG SEMA7A SERPINB1 SESN3 SETD3 SETD5 SFMBT2 SFT2D3 SGSH SH2D2A SHMT2 SIPA1L3 SKI SLA SLAMF1 SLC16A3 SLC25A1 SLC25A23 SLC25A42 SLC25A45 SLC27A2 SLC29A3 SLC2A1 SLC2A4 SLC33A2 SLC35E2B SLC35F2 SLC37A3 SLC38A2 SLC3A2 SLC41A3 SLC4A7 SLC66A3 SLC71A1 SLC7A5 SLC9B2 SLFN5 SMS SNAP47 SNX20 SNX30 SOAT1 SOCS1 SOD2 SPATA20 SPATS2L SPINT1 SPINT2 SPRYD4 SRA1 SRD5A3 SSTR3 ST6GALNAC3 ST7 ST8SIA4 STRIP2 SUCLA2 SUCLG1 SUCLG2 SUN2 SUOX SYNE1 SYNE2 SYNGR3 SYNJ2BP SYP SYTL2 TAGAP TBC1D1 TBC1D13 TBCA TBXAS1 TC2N TCF7 TEAD1 TFE3 TGFB1 TGFBR2 TGFBR3 THAP1 THBS1 THEM6 THNSL1 TIGAR TLCD3A TLE3 TLK1 TLR2 TM2D1 TM7SF2 TMEM120A TMEM131L TMEM167B TMEM50B TMEM59 TMEM67 TMEM97 TMIGD2 TMLHE TMOD2 TNFRSF9 TNFSF10 TNFSF14 TNFSF4 TNFSF8 TNRC6A TOR4A TP53 TPI1 TPT1 TRAF6 TRANK1 TREML2 TRERF1 TRIM26 TRIP10 TRMT2B TRPM2 TRUB2 TSPAN31 TSPO TSPYL1 TTC5 TTR TUBB6 TUSC3 TWF1 TXLNG TXNRD1 TXNRD2 TYMP UAP1 UBA5 UBAC1 UBE2G1 UBE2V2 UBL3 UCP2 UGCG UHMK1 UNG UPP1 UQCC3 UROD USP6NL VAV3 VBP1 VLDLR VPS41 WARS1 WARS2 WDR45B WDR91 XPA XTBD1 XYLT1 YAF2 YARS2 YWHAE ZBED2 ZBTB24 ZBTB32 ZC3H12D ZCCHC10 ZDHHC12 ZFAND5 ZFP36 ZFP62 ZNF174 ZNF22 ZNF276 ZNF34 ZNF445 ZNF512 ZNF574 ZNF622 ZNF740 ZNF780A ZNF91 ZSCAN25

Column: mmc2.xlsx-Table_S3-Unnamed_1; mmc2.xlsx-Table_S4-Unnamed_1
Genes (928): AARS2 ABAT ABCB1 ABCC4 ABCG1 ABHD10 ABHD11 ABHD6 ABI2 ACAD11 ACAD8 ACADM ACADS ACADSB ACAT2 ACO2 ACOT2 ACOT4 ACOT6 ACP6 ACSF2 ACSF3 ACSL1 ACSM3 ACSS1 ACSS2 ACTN2 ACTN4 ACVR1B ADA2 ADAM19 ADAM9 ADCK5 ADCY3 AEBP1 AFDN AFF3 AFG1L AGAP3 AGFG1 AGL AGRN AHCYL1 AHR AIFM2 AIM2 AKNA ALDH4A1 ALDH5A1 ALDH6A1 ALDH7A1 ALDH9A1 ALDOA ALKBH7 ANKRD13A ANKRD46 ANKZF1 ANXA1 ANXA2 AP3D1 AP3S2 AP5S1 AP5Z1 APOB APOBEC3B APOBEC3F APOBEC3G APOBEC3H APOD AQP3 ARHGAP15 ARHGAP25 ARID3B ARID5A ARID5B ARL3 ARMCX3 ARPP19 ASL ASPHD2 ATAT1 ATF3 ATF6B ATL1 ATM ATP13A2 ATP1B1 ATP5MC1 ATP6V0A1 ATP8A1 ATPAF2 AUH BASP1 BATF BBC3 BBS4 BCAT1 BCAT2 BCKDHA BCKDHB BCL2 BCL9L BDH1 BEND5 BHLHE40 BIRC3 BLMH BLOC1S4 BMAL1 BMPR2 BPHL BSPRY BTBD2 BZW1 C1orf21 C3orf38 C5orf22 C6orf136 C8orf82 CA2 CA5B CACYBP CALHM2 CAMK1D CAMK2A CARNMT1 CASK CASP1 CASP12 CASP2 CASP4 CBR3 CBR4 CBS CBX6 CCDC43 CCL20 CCL5 CCNB1 CCR7 CD101 CD109 CD1B CD1C CD2 CD27 CD274 CD37 CD5 CD7 CD79B CD80 CD82 CD9 CD96 CEP68 CGREF1 CHAC2 CHCHD1 CHCHD7 CHD1L CHD9 CHPT1 CHST12 CHST2 CINP CKS2 CLCN6 CLDN1 CLEC2D CLPP CLSTN1 CLSTN3 CLYBL CMIP CMTM3 COL6A1 COL6A2 COPS7A COQ6 COQ8A CPD CPM CPOX CPPED1 CPT1A CRACD CRAT CREM CRTC3 CSDE1 CST3 CTDSPL CTNNA1 CTNNB1 CTNND1 CTNS CTSB CTSL CTSS CXCR3 CXCR4 CYB5R2 CYCS CYP1B1 CYP4V2 CYP51A1 CYSLTR1 CYSTM1 DAPK1 DAPK3 DAPP1 DARS2 DAXX DBF4 DBP DBT DCLRE1B DCUN1D3 DCXR DDHD2 DDX28 DECR1 DEFA1B DENND1C DGKA DGLUCY DGUOK DHCR24 DHCR7 DHTKD1 DHX57 DLG1 DLGAP4 DMAC2L DMD DNAJB5 DNAJC1 DNAJC12 DNLZ DOCK7 DOK1 DPEP2 DPF3 DPP4 DSG2 DUSP12 DUSP3 DUSP4 DYNLT2B DZIP3 EARS2 EBP ECH1 ECHDC2 ECHS1 ECI1 EDF1 EDRF1 EEIG1 EEIG2 EFHD2 EGLN1 EHBP1L1 EIF2A EML2 EMP3 ENDOD1 ENO2 EPB41L2 EPDR1 EPHA1 EPHX4 EPN2 ERG28 ERI1 ERN1 ESCO2 ESRRA ETF1 ETHE1 EVL FAAH2 FABP5 FADS1 FADS2 FAH FAHD1 FAM107B FAM111B FAM171A1 FAM185A FAM234A FAM241A FANCB FAR2 FARS2 FBH1 FBXO30 FCMR FDFT1 FDPS FDX1 FDXR FGD3 FGFBP2 FH FHIP2B FHIT FHL3 FHOD1 FKBP3 FKBP4 FLCN FLNB FLYWCH1 FMC1 FMO4 FN1 FNIP1 FOSL2 FOXN2 FOXP3 FSD1 FTH1 FTL FUCA2 FURIN FXN G2E3 GAA GALM GALNT2 GBE1 GBP4 GBP5 GCAT GCDH GCNT1 GEM GFM2 GGH GIMAP2 GK GK2 GLA GLB1 GLS GLUD1 GNAS GNPNAT1 GOLIM4 GPA33 GPI GPN3 GPR155 GPR183 GPRIN1 GRPEL2 GSTK1 GSTO1 GSTP1 GSTZ1 GTF2I GTF2IRD1 GTPBP3 GTPBP6 GYS1 GZMB GZMM H1-0 H1-10 HACD4 HADH HARS2 HASPIN HAVCR2 HBB HBG1 HDGFL3 HDHD3 HDHD5 HECTD1 HEMK1 HERC5 HGSNAT HIBADH HIC1 HIF1A HINT2 HIVEP3 HLA-F HMBS HMGCL HMGCR HMGCS1 HMGN4 HP HP1BP3 HPSE HPX HSCB HSD11B1 HSD17B10 HSD17B7 HSD17B8 HVCN1 HYPK IARS2 IBA57 ICOS ICOSLG IDH2 IDH3G IDI1 IGF1R IGF2BP3 IGFBP2 IGSF3 IKZF2 IKZF3 IKZF4 IL12RB2 IL16 IL21R IL2RA IL4R IL6ST INPP4B INPP5F IRAG2 ISCA2 ISG20 ISOC2 ISYNA1 ITGA1 ITGA2 ITGA4 ITGA5 ITGA6 ITGB7 ITK ITM2A ITM2B IVD IVNS1ABP JAK3 JAKMIP3 JPH1 JPT1 JUN KBTBD8 KCNA3 KCNK5 KDM5B KHDRBS3 KIF18B KIFBP KLF9 L2HGDH LAG3 LAPTM5 LARS2 LAX1 LDB1 LDHA LDLR LDLRAP1 LEF1 LFNG LGALS1 LGALS3BP LGALS8 LIMD2 LIME1 LIMK1 LIMS1 LIPA LIPE LMNA LPAR2 LPCAT2 LRFN4 LRR1 LRRC32 LRRN3 LSS LTA LTN1 LUZP1 LY75 LY9 LYN LYRM4 LYRM7 MACROD1 MAN1A1 MAN2C1 MAP3K2 MAP7 MAP7D3 MAP9 MAPK6 MARS2 MAST4 MCCC1 MCCC2 MCEE MCRIP2 MDFIC ME3 MECP2 MELTF METAP2 METTL5 MFGE8 MGME1 MGST3 MLLT11 MMAA MMAB MMADHC MMUT MPPE1 MPV17 MROH1 MRPS12 MRPS2 MRPS21 MRPS23 MRPS24 MSRB2 MT-CO1 MTERF4 MTG1 MTG2 MTHFR MTRF1L MTRFR MTSS1 MVD MVK MX2 MYADM MYO1B MYO1C MYO1D MYO1E MYO1F MYOF MZB1 NAA10 NAA15 NAA20 NAA25 NAA50 NACA NADK2 NCOA4 NCR3 NDFIP1 NDFIP2 NDRG1 NDUFAF5 NEFH NEK7 NELL2 NEU3 NFAT5 NGRN NINJ2 NIPSNAP1 NIPSNAP3A NLRC5 NME4 NPHP4 NPIPB5 NPTX1 NQO1 NR1H2 NR4A1 NR4A3 NRIP1 NRP2 NRROS NT5DC1 NTRK1 NUB1 NUBPL NUCB1 NUCKS1 NUDT6 NUDT8 OGDH OSBPL10 OSBPL1A OSBPL3 OSBPL5 OSM OXNAD1 P2RX7 P2RY11 P2RY8 P4HA1 P4HA2 PACSIN3 PAK1 PAM PAQR7 PARD3 PARS2 PARVB PAXX PC PCBD2 PCCA PCCB PCK2 PCLAF PCYT2 PDCD1 PDCD5 PDCL PDE6B PDHA1 PDHB PDHX PDIA6 PDK2 PDLIM5 PDLIM7 PDP1 PDP2 PDRG1 PDSS2 PDZD11 PECAM1 PFKFB3 PGAM1 PGM2L1 PGM3 PHEX PHF11 PHLDB3 PHYH PIF1 PIK3C2A PIMREG PKP2 PKP4 PLEKHA7 PLEKHN1 PLGRKT PLIN2 PLOD2 PLOD3 PLS3 PLXNC1 PODXL POLQ POLR3G PON2 PPA2 PPP1R14B PPP1R16B PPP1R2 PPP1R3D PRCP PRDX5 PRELID3B PROCR PRPS2 PRPSAP1 PRPSAP2 PRRT3 PRSS21 PRXL2B PSMB5 PSMB6 PSMB7 PSMG3 PTGER4 PTGFRN PTK2 PTMA PTPN14 PTPN22 PXK PYCR1 PYGB PYHIN1 QNG1 QSOX1 RAB19 RAB23 RAB25 RAB32 RAB34 RAB37 RAB3A RAB43 RAD9A RANBP6 RANGRF RARS2 RASGRP2 RBIS RBM18 RBM38 RBPJ RCSD1 RDH10 REEP2 RELCH REXO5 RGPD6 RGS10 RGS3 RIPK3 RIPOR2 RMDN1 RNASET2 RNF10 RNF168 RPLP2 RPS28 RPS6KA5 RPUSD4 RTN2 RUNX1 S100A10 S1PR4 SACK1F SACK1G SAMD9 SAMHD1 SAP30L SARS2 SATB1 SC5D SCARF1 SCD5 SCRIB SDC4 SDHAF2 SDR39U1 SEC14L2 SELL SELPLG SEMA7A SERPINB1 SESN3 SETD3 SETD5 SFMBT2 SFT2D3 SGSH SH2D2A SHMT2 SIPA1L3 SKI SLA SLAMF1 SLC16A3 SLC25A1 SLC25A23 SLC25A42 SLC25A45 SLC27A2 SLC29A3 SLC2A1 SLC2A4 SLC33A2 SLC35E2B SLC35F2 SLC37A3 SLC38A2 SLC3A2 SLC41A3 SLC4A7 SLC66A3 SLC71A1 SLC7A5 SLC9B2 SLFN5 SMS SNAP47 SNX20 SNX30 SOAT1 SOCS1 SOD2 SPATA20 SPATS2L SPINT1 SPINT2 SPRYD4 SRA1 SRD5A3 SSTR3 ST6GALNAC3 ST7 ST8SIA4 STRIP2 SUCLA2 SUCLG1 SUCLG2 SUN2 SUOX SYNE1 SYNE2 SYNGR3 SYNJ2BP SYP SYTL2 TAGAP TBC1D1 TBC1D13 TBCA TBXAS1 TC2N TCF7 TEAD1 TFE3 TGFB1 TGFBR2 TGFBR3 THAP1 THBS1 THEM6 THNSL1 TIGAR TLCD3A TLE3 TLK1 TLR2 TM2D1 TM7SF2 TMEM120A TMEM131L TMEM167B TMEM50B TMEM59 TMEM67 TMEM97 TMIGD2 TMLHE TMOD2 TNFRSF9 TNFSF10 TNFSF14 TNFSF4 TNFSF8 TNRC6A TOR4A TP53 TPI1 TPT1 TRAF6 TRANK1 TREML2 TRERF1 TRIM26 TRIP10 TRMT2B TRPM2 TRUB2 TSPAN31 TSPO TSPYL1 TTC5 TTR TUBB6 TUSC3 TWF1 TXLNG TXNRD1 TXNRD2 TYMP UAP1 UBA5 UBAC1 UBE2G1 UBE2V2 UBL3 UCP2 UGCG UHMK1 UNG UPP1 UQCC3 UROD USP6NL VAV3 VBP1 VLDLR VPS41 WARS1 WARS2 WDR45B WDR91 XPA XTBD1 XYLT1 YAF2 YARS2 YWHAE ZBED2 ZBTB24 ZBTB32 ZC3H12D ZCCHC10 ZDHHC12 ZFAND5 ZFP36 ZFP62 ZNF174 ZNF22 ZNF276 ZNF34 ZNF445 ZNF512 ZNF574 ZNF622 ZNF740 ZNF780A ZNF91 ZSCAN25

Column: mmc2.xlsx-Table_S6-Unnamed_1
Genes (41): AMFR APP ARID1A ARNT ATP5IF1 BHLHE40 CD28 CD38 CD40LG CLPP CSF1 CSF2 FOXP3 HNF4A HTT ID3 IFNG IL15 IL1B IL2 IL4 IL5 INSIG1 INSR KLF6 MAP2K5 MYC NR4A1 PTEN RPTOR SH3TC2 SMARCAL1 SP1 SREBF1 SREBF2 STAT3 STAT6 TGFB1 TNF TP53 TP73

Column: mmc2.xlsx-Table_S9-Supplemental_Data_Table_S8_List_of_DE_proteins_in_CD160_FOXP3_iTregs_compared_to_CD160_FOXP3_iTregs
Genes (744): ABHD13 ABLIM3 ABRACL ABTB2 ACOT12 ACOT13 ACOT7 ACSL6 ACTBL2 ACTN1 ADD2 ADH5 ADSL AFDN AGTRAP AIM2 AKAP17A ANAPC11 ANK2 ANKH ANO10 ANXA2 ANXA6 AP1S1 AP2S1 APOBEC3F APOC1 APOD ARF4 ARHGAP10 ARHGDIA ARHGDIB ARL6IP1 ARL6IP4 ARPC2 ARPC5 ARSK ATG4A ATP1B1 ATP1B3 ATP5F1B ATP5F1C ATP5MF ATP6V0C ATP6V1F ATXN7L3B B2M B3GNT2 BASP1 BATF BAX BBS2 BCAP29 BCL2L11 BCL3 BICDL1 BLOC1S1 BLOC1S6 BLVRA BMERB1 BOLA2 BOLA3 BORCS7 BRMS1L BSCL2 BSPRY BTN3A2 BUD23 BZW1 C12orf57 C18orf32 C19orf12 C1D C21orf91 C2CD3 C2orf68 C2orf78 C4A C4orf33 C5orf22 C9orf85 CACTIN CACYBP CAMSAP3 CASP3 CBR4 CBX2 CCDC126 CCDC138 CCNH CCNL1 CCNL2 CCR7 CCT2 CD160 CD1C CD2 CD200 CD247 CD27 CD276 CD80 CD84 CDC26 CDK13 CDS2 CDV3 CDY2A CEACAM5 CEBPB CEMIP2 CENPA CFAP36 CHCHD4 CHCHD7 CHMP1B CHRND CHTOP CHURC1 CIAO2A CLASRP CMC2 CMIP CNBP COL6A1 COL6A2 COPS2 COPS5 CORO1A COX4I1 COX6A1 COX6C CREG1 CRH CRKL CRY1 CSNK1D CST3 CTAGE1 CTHRC1 CTSL CYCS CYP1B1 CYRIB DAPP1 DCD DCDC2 DCUN1D5 DDI2 DDX23 DDX46 DENND2D DGUOK DMXL2 DNAJC12 DNMT3B DOCK1 DPH3 DPP4 DPY30 DSC1 DSP DUSP26 DYNC2I2 DYNLL1 DYNLL2 DYNLRB1 DZIP3 E2F5 EBI3 EBP EDEM3 EDF1 EEF1D EEF2KMT EHD3 EIF3F EIF3H EIF4A1 EIF4EBP1 EIF4EBP2 EIF4H EMB ENDOD1 ENOPH1 ENTREP3 EPB41L5 EPN1 ERCC8 EXOSC4 FADD FAM168A FAM174A FAM177A1 FAM216A FAM219A FANCA FAU FBLN1 FBXO21 FBXW7 FDX1 FOSL2 FOXO1 FTSJ3 FUS GBP1 GBP4 GBP5 GCSH GET1 GET4 GIMAP2 GINS1 GK5 GLDC GLRX2 GMCL2 GNAO1 GNB4 GNG2 GOLGA6L4 GOLT1B GPAM GPATCH8 GPC1 GPR107 GPSM3 GTF2A1 H1-0 H1-2 H1-4 H2AC4 H2AX HAPSTR1 HAS1 HBA1 HBD HCLS1 HGF HIKESHI HINT1 HK2 HM13 HMGN1 HMGN2 HMGN4 HMGN5 HNRNPA2B1 HNRNPCL3 HNRNPH1 HNRNPU HPCAL4 HPGD HPGDS HPRT1 HSBP1 HSP90AA1 HSPA1A HSPA5 HSPA6 HSPA8 HSPE1 ICAM1 IFI30 IFIT5 IFITM1 IFITM2 IFNG IFT22 IFT54 IKZF5 IL13 IL1A ING4 ING5 INIP INPP5K IRAK3 IRF2 IRF8 ISCA1 ISG20 ISG20L2 IST1 ITGA2 ITIH2 JCHAIN JUP KATNBL1 KBTBD8 KCNN4 KCTD13 KCTD20 KCTD5 KCTD6 KIAA1328 KIF2A KMT5A KPLCE KPNA2 KPRP KRAS LAMP2 LAMTOR4 LAPTM4B LASP1 LCP2 LGMN LILRB4 LIN52 LIPG LMAN2L LMCD1 LMNA LRRC53 LRRK1 LSM12 LSM2 LSM4 LSM6 LSM8 LSR LTF LUC7L LUC7L2 LUC7L3 LYPLA2 LZTS1 MAFF MANEA MAP1LC3B2 MAP3K8 MAP7 MAPK4 MAPRE3 MARCKS MAT2A MCL1 MCM5 MCTS1 MEA1 MED18 MED20 MEF2A MEST MFGE8 MIF MIMS1 MINDY1 MIX23 MMADHC MOB4 MPHOSPH6 MPZL1 MRPL17 MRPL30 MRPL33 MRPL42 MRPL48 MRPL51 MRPL55 MRPS14 MRPS15 MRPS26 MRPS6 MRPS7 MSRA MT-ATP8 MT-CO2 MT-ND1 MTAP MTPN MTRES1 MTSS2 MVK MX2 MYADM MYL1 MYL6 MYLK MYNN MYO1E NAF1 NAGA NAP1L4 NAPB NARS1 NBDY NBL1 NCBP2 NDUFA1 NDUFAB1 NDUFB3 NDUFC2-KCTD14 NDUFV2 NEDD9 NEK6 NFIL3 NFKBIL1 NFYA NIBAN1 NKAP NKAPD1 NKTR NLRC5 NOCT NOLC1 NOP16 NPM1 NQO2 NR4A2 NRG3 NTRK2 NUCKS1 NUDT15 NUS1 OAS3 OAT OCIAD1 OPA3 ORMDL1 OSTC OSTM1 OTUD1 P4HB PA2G4 PABPC1 PACC1 PAFAH1B3 PAIP2 PAK1 PALLD PCBD1 PCBD2 PCGF3 PCGF6 PDCD10 PDCD6 PDE6D PDIA6 PEMT PEPD PEX13 PFDN6 PFN1 PGAM5 PGK1 PHEX PHF5A PHKA2 PHKG2 PHPT1 PIGBOS1 PIGL PIR PKP4 PLOD2 PLPP1 PNISR PNN POLD4 POLH POLR1D POLR3K POM121 PON2 POP7 PPHLN1 PPIA PPIAL4G PPIG PPM1D PPP1R2 PPP2CA PRDX1 PRDX3 PRKCQ PRKCSH PRKCZ PRP4K PRPF38A PRPF38B PRR11 PRRC1 PSMA7 PSMD13 PSME3 PTBP2 PTGES3 PTRH1 PTTG1 PZP RAB11FIP5 RAB1A RAB33B RABGGTB RAC2 RAD51B RALA RALGAPA1 RALY RAN RANBP1 RAP2C RASSF1 RBKS RBM3 RBM39 RBM47 RBMS3 RBMXL1 RCOR1 RELL1 RETREG1 RGCC RHOA RHOB RIC8B RIT1 RMP24 RNF4 RNPS1 RPF2 RPL10 RPL10L RPL13 RPL17 RPL19 RPL21 RPL22 RPL23A RPL26 RPL28 RPL29 RPL31 RPL35 RPL36 RPL37A RPL7A RPLP1 RPS13 RPS14 RPS15 RPS15A RPS16 RPS19 RPS20 RPS25 RPS27A RPS28 RPS29 RPS4X RPS4Y2 RPS6 RPS8 RPUSD1 RRAGB RRAGC RSRC1 RSRC2 RTCB RUNX2 RYR1 S100A4 S100A9 S100B S1PR4 SAE1 SAMD9L SARNP SCAF1 SCLT1 SDHC SEL1L3 SELENOI SEMA4C SENP1 SERF2 SERPINA3 SF3B6 SFXN2 SGSM3 SIT1 SIVA1 SKP2 SLA SLC19A2 SLC22A10 SLC29A1 SLC2A4 SLC30A5 SLC30A6 SLC35B1 SLC35B2 SLC35C1 SLC38A9 SLC71A1 SLC7A6 SLC8B1 SLF1 SMDT1 SMIM19 SMOX SNRNP27 SNRNP70 SNRPC SNRPD1 SNX3 SNX4 SOD1 SON SORBS3 SPA17 SPPL2B SRD5A3 SREK1 SRP14 SRP9 SRPK2 SRRM1 SRRM2 SRSF11 SRSF2 SRSF4 STAM2 STARD4 STARD5 STAT4 STMND1 STON1 STX11 SUMO1 SUMO2 SUMO3 SYNJ2BP TAB3 TACC2 TAF4B TALDO1 TAPBP TASP1 TAX1BP3 TBX21 TCEA2 TCEAL3 TCP1 TDRD7 TEAD1 TFAM TFEB TGFBR3 TGM3 TH THAP11 TIMM17A TMCO1 TMED10 TMEM126B TMEM143 TMEM258 TMEM263 TMEM87B TMEM97 TMSB10 TMSB4X TMX2 TNFRSF18 TNFRSF1A TNFRSF9 TNFSF11 TNS3 TOMM40L TOMM5 TPI1 TPM3 TPM4 TPRKB TRA2B TRAK1 TRAT1 TREM1 TRIM13 TRIM22 TRIM23 TRIM41 TRPS1 TSPOAP1 TSR2 TUBB3 TUBB4B TUBB8 TVP23B TXNIP UBE2D1 UBE2D2 UBE2V1 UBL5 UCHL3 UFM1 UHMK1 ULBP3 ULK2 UPRT UQCC3 USP29 VAMP2 VBP1 VPS29 VSIR WARS1 WASF1 WDSUB1 WEE1 YBX3 YIPF4 YIPF6 YPEL5 YWHAB YWHAG ZBTB32 ZC3H10 ZC3H13 ZCCHC10 ZCCHC17 ZFYVE21 ZNF107 ZNF280B ZNF286A ZNF365 ZNF525 ZNF551 ZNF584 ZNF593 ZNF627 ZNF628 ZNF688 ZNF700 ZNF703 ZNF740 ZNHIT1 ZNHIT3 ZSCAN5A ZUP1
